Paper: PMC1803771
Source: Rummagene, which extracts columns of genes from supplementary tables. Genes are given as human symbols even where the study used another organism, and not in the table's order.

Column: 1471-2474-8-12.nxml--Gene
Caption: that developmental processes may be subserving the cellular response in osteoporosis. Tables 1 and **2**  Developmental genes undergoing most striking ownregulation following exposure to dexamethasoneEFNB2FSTMADH6ID4MEOX2SOX9HOXA9CCL2VEGFCHOXA10ID2IL6VEGFID1FGF2ENC1FZD7LDB2LIFNGFBZNF262DDX3ADAMTS9WNT5AZNF45MADH1ID3BRAFLMO2HEY1LIMD1FZD2
Genes (31): NGF CCL2 ADAMTS9 ZNF45 WNT5A VEGFC ID3 DDX3X FGF2 HOXA9 LIMD1 LDB2 FZD2 ENC1 ZMYM4 VEGFA BRAF FST HOXA10 MEOX2 ID2 SMAD1 EFNB2 FZD7 LIF ID1 IL6 SOX9 HEY1 LMO2 ID4
